Paper: PMC12692226
Gene lists read by software from the paper's tables and supplementary files (Rummagene). Names were converted to human gene symbols, whatever the organism studied; row order is not kept.

Column: foods-14-04056.nxml-Table_1-Bitter_Taste_Receptor
Genes (8): TAS2R10, TAS2R14, TAS2R3, TAS2R39, TAS2R4, TAS2R41, TAS2R46, TAS2R7
